Paper: PMC7816647
Gene lists read by software from the paper's tables and supplementary files (Rummagene). Names were converted to human gene symbols, whatever the organism studied; row order is not kept.

Column: JCB_202006180_TableS1.xlsx-Parkin_screen_Gene_enrichment-Gene_enrichments_in_Parkin_screen_subpoold_library_83971_addgene
Caption: compared with the unsorted control sample (false discovery rate [FDR] adjusted P < 0.0001; **Table S1**)  shows the Parkin translocation screen using an sgRNA library subpool targeting all kinases, phosphatases, and the druggable genome. The rows in the Parkin screen gene enrichment spreadsheet are the proteins selected by the screen. Log2 fold-change and corresponding P values are calculated from the gene abundance analysis as described in Materials and methods and related to Fig. 3  Click here for additional data file
Genes (551): CACNA2D2 NMT2 GRIN1 DUSP15 RLBP1 GUCY2F PANX1 MARK3 PTPN18 OPRD1 SCYL2 SBF2 TH IYD B2M MTMR8 SLC16A3 PTPRE EGLN3 AURKC TACR1 PRDX6 MAPK8IP3 CMA1 FLT4 ADORA2B ADRA1D QPRT NT5C TNFSF11 SDF2 CTSG SLC19A3 GRID1 PI4KA SLC25A6 RAMP2 HBB IDH3B PNKP ETNK1 FNTB TSSK6 S100P F10 SSH3 TRDMT1 EPHB2 PDHA1 BAG1 EIF2AK2 DUSP8 PECR SOAT1 BRD3 PRX RXRA HASPIN NDUFS5 NDUFC2 CBR1 PGK1 PMVK MAP1A ABCC8 PAM KCNH7 CKMT1B EEA1 SRPK2 F2R CIB3 HS3ST3A1 LAP3 DUSP6 EPM2A PANK1 PNCK CAMK2A DAPK2 CAMK4 DPEP1 C5 MMP20 NAPB IFNGR2 PTGER3 SSB INS WEE1 GSTM4 AVPR1A SRC HADH MTNR1B CDC25B TLK2 L3MBTL1 FPGS EIF2AK1 CD33 PRSS1 ITPK1 NRK RARRES1 DGKH GLYATL1 HSD17B7 PYCR1 F3 PGD PLPP1 ATP4A MAP3K1 PRKAR2B NSDHL NDUFA6 CHRNB4 OAZ3 PTPN4 EARS2 AK3 NDUFA9 PGAM2 TUBA3C PRKCI HIPK2 SCNN1D LGALS7 CERKL TRAF3IP3 MYLK3 DARS2 AK7 NRBP1 NIM1K STK36 BPI DAPK3 PTPN11 MTR CLEC3B PLOD3 GPX7 SQLE PDP1 PTGIR ROR1 ACSL1 DRD5 ROS1 CYB5R1 GABRB3 CA3 PDE6G IBTK PARP15 ACY3 FCGR3B SRR AKAP11 SLC29A1 INPP4B PSPH GLP1R CHRNA3 CDKN2C PURA PIM2 MTMR4 MAPK3 PLPP2 RPS6KC1 AADAT ACY1 S100A13 DBI GALM PTPN3 MAN1A1 PPP1R12C MET ADCK2 NEK7 CKM CHRNA7 NEK4 DHRS4L2 PTPRS PPM1G TF NDUFV1 PDE10A OBSCN BLVRA FOLH1 PDE1B PIP5KL1 KCNK1 FBP2 PPP2R5B TBCK PISD KCNC4 PFKFB4 MAPK13 CA10 GABRR2 PTDSS1 PTPN23 PCCB ESRRG SFTPD MTFMT RDH13 PLA2G2D SERPINA5 SUCLG1 PRKD3 PTGFR VKORC1L1 TEC GALK1 ITGAL CAMLG DHRS11 PPIG WNK3 NR1H3 MAPKAP1 RXRG LTK PLK2 AFG3L2 ATM NEK9 DLG4 PAK6 KAT5 EEF2K TRPV3 PKN1 MATK PPP1R3G PRKCZ ABCC9 MARK2 TUB MMP25 PCK1 GGPS1 PTPRJ PDK4 SLC12A4 NDUFB1 ROCK1 ABL2 RDH14 PHKG1 S100G MAP3K5 PTGER4 MASTL PPP1R3E FTCD RARG ACHE NTRK3 H6PD PTPRN2 CLK4 UAP1 TRIO SLC6A8 ITGA4 NARS2 DNPEP CILK1 FER NME1 AKAP12 CAST SLC25A20 CAMK2G OPRL1 FDX1 PRKCA PTK2B OXSR1 HUNK PADI3 SLC1A5 MYLK2 LRRK2 SLC25A13 CA11 MTNR1A P4HTM MYO1D HCN2 GOT1 KCNJ6 GNG2 PPFIA3 EPHA6 CDKN3 AKAP3 ERO1B CKS2 SLC7A4 INPP5B TIE1 MAP3K3 ACSS2 SCNN1B PPP1R13B KCNA4 PAPOLA NRBP2 ACAT2 PTK2 ARPC2 DHFR2 LMTK1 CSF2RA MAP2K6 STK4 GLS SCYL3 ATP1A1 PPCDC FTL CDK7 MERTK PKN2 DDR1 CDK15 EPHA10 HACD1 ANXA2 ARPC5 ACACB CDKL3 TRPV1 PCTP SLC12A3 MYH14 CAMK1D AGTR1 RALA UHMK1 GM2A LRRK1 KRT8 EPHA4 MAPKAPK3 MGST1 PLOD1 F13A1 CLCNKA NARS1 UBC CHRNA1 ABO GRM4 PFKL PI4K2B ARF6 LDHC PFKFB1 STMN4 ENPP1 PACSIN1 MSRA CSF1R CD3E CBS PRSS8 MAPK11 ULK3 PDLIM5 RPS6KA5 COX7A1 KDR DDAH1 CDC42BPG CALM2 CLK1 CRPPA AAK1 HARS1 ATP5F1A PDXK SMPD4 CERK MYLK PROC ADORA2A CDK14 TAOK3 IGFBP7 PTPRF UCKL1 BCKDK SLC7A3 MCFD2 PINK1 ALDH1B1 MS4A1 SLC6A3 GLRA1 SLC6A14 PDXP FST RIPK1 SLC5A6 MAP4K5 CDKN2B NTSR2 GAA PRKD2 PRODH ATOX1 TUFM NAGPA MYO3A GABRB1 SMG1 AKAP7 MAP3K2 ME3 STK32B MAP2K7 MYH7 RNGTT MTAP CLK3 PRKAG2 GBA1 KCND3 TPI1 CAMK2D ADORA1 MTHFD2 GABRD SGK3 TYR PRAG1 GABRA2 CDKN2A PCBD1 SLC6A7 DRD3 ALAS2 ERBB3 CAMK1G DOLPP1 PRDX2 FGFR2 FLT3 KCNK2 SH3KBP1 NUAK2 SCMH1 CUBN CD80 IFNAR2 LIAS LTA SLC16A6 PTPDC1 PDE8A AGXT2 HIPK3 COQ8A PYGL CA6 HAL DBF4 RET GRIN3B NPPB CKMT1A CD1A NOXO1 PPP3CA ACTA1 GLT6D1 TAT NUAK1 CHIA SNRK CDC25A HK1 CHRNA10 AKAP6 MTRR PPP2CB GRIK2 NEK8 NMT1 PPP1CB PLAUR PFKFB2 ULK1 PRKAA2 BST1 TNK2 GCSH TAF1 CDK8 COX6A2 CHRNA4 C1QC KCNMA1 P4HA2 MAP3K6 SLC22A6 RABGGTA AK4 SLC16A1 NAGS PPP6C NDUFB4 NPR1 AKAP8L RNASE4 PTPRZ1 MPRIP PI4K2A CDK6 SLC12A2 KIF5B TNIK YES1 GRM7 SRPK1 PYCR2 PLEKHA4 PKMYT1 NISCH DUSP14 ALAS1 SHPK MINK1 CAMKK1 SLC12A1 GFER PDE8B LTC4S GMDS
